Paper: PMC10630520
Source: Rummagene, which extracts columns of genes from supplementary tables. Genes are given as human symbols even where the study used another organism, and not in the table's order.

Column: 41598_2023_Article_46795.nxml--MCC
Caption: applied seven algorithms to identify the top 20 hub genes in our study (Table **1**)  The top 20 hub genes identified by seven algorithmsGNASSNRPNIGF2PEG3MESTSGCEU2SURPSNURFXPO1HNRNPMNR3C1TSR1PCSK2PGK1TNPO1ACAA2HBS1LPPP2R3CCATPNISR
Genes (20): ACAA2 CACNA1D CAT CXCL11 FERMT2 GNAS IGF2 IRF7 MEST MX2 OASL PEG3 PGK1 PPP2R2B PPP2R3C SGCE SNRPN TSR1 U2SURP XPO1

Column: 41598_2023_Article_46795.nxml--MNC
Genes (20): CXCL11 DSG2 FERMT2 GNAS HNRNPM IGF2 IRF7 MAP1B MEST MX2 OASL PEG3 PPP1R1A PPP2R2B PPP2R3C SGCE SNRPN SNURF STMN2 UCHL1

Column: 41598_2023_Article_46795.nxml--Degree
Genes (20): ACAA2 CACNA1D CAT FERMT2 GNAS HNRNPM IGF2 IRF7 MEST NR3C1 PEG3 PGK1 PPP2R2B PPP2R3C SGCE SNRPN TSR1 U2SURP UCHL1 XPO1

Column: 41598_2023_Article_46795.nxml--Closeness
Genes (20): ACAA2 CAND1 GNAS HBS1L HNRNPM IGF2 MEST MRPL19 NEDD4L PCSK2 PEG3 PGK1 PPP2R3C SGCE SLC25A36 SNRPN TNPO1 TSR1 U2SURP XPO1

Column: 41598_2023_Article_46795.nxml--Radiality
Genes (20): CAND1 EIF3M GNAS HBS1L HNRNPM IGF2 MEST MRPL19 NEDD4L PAPOLA PEG3 PGK1 PNISR SGCE SLC25A36 SNRPN TNPO1 TSR1 U2SURP XPO1

Column: 41598_2023_Article_46795.nxml--Stress
Genes (20): ACAA2 CAT CPD GNAS HBS1L HNRNPM IGF2 IRF7 MRPL19 NR3C1 PCSK2 PGK1 PNISR PPP2R3C SLC25A36 SNRPN SORL1 TSR1 U2SURP XPO1

Column: 41598_2023_Article_46795.nxml--EPC
Genes (20): ACAA2 CAT GNAS HBS1L HNRNPM IGF2 MEST NR3C1 PCSK2 PEG3 PGK1 PNISR PPP2R3C SGCE SNRPN SNURF TNPO1 TSR1 U2SURP XPO1
